Gene lists read by software from the paper's tables and supplementary files (Rummagene). Names were converted to human gene symbols, whatever the organism studied; row order is not kept.

Genes (302): APOL6 PTPRC CD40LG HDC IL2RB P2RY8 NCR3 WDR86 POU2AF1 FREM1 PDCD1LG2 H2BC11 CD74 PRTG RAB44 SLAMF8 FYB1 GGT5 CD80 H2AC13 B4GALNT3 RIGI MAD2L1 SLC23A1 IL33R CA9 TTF2 CYP2S1 HMGB2 BHLHA15 RAC2 ATP2A3 KNTC1 CD83 LINGO1 FCHO1 SLPI FCER1A GPR132 CD96 GPR65 CDC25B TNFRSF18 TRIM15 ARL5C PRF1 ADGRE1 TNFSF13B CD247 RINL CYP27B1 CD69 CCDC18 RETN FZD10 CST7 CD226 HPSE AHRR CD5 RHOH SKAP1 NXPE4 MTFP1 FSTL4 APOBR BARD1 PRKCB CCR4 ALOX15 NKG7 LTC4S CYTIP ZBP1 H2BC26 SLAMF7 CXCL13 PRKCQ TCN1 RAB37 NLRP1 IL7 DLGAP5 ARHGAP45 STING1 H2BC18 ETV7 AURKA CYFIP2 MS4A2 IGSF9B PADI2 TGM3 RHEX LCP2 SLFN5 IRF8 LAIR1 AFF2 ITK GJB2 FASLG ARRDC3 CD4 ABHD18 MS4A7 KIF20A LCK GRAP2 PSMB9 PSMB8 GZMA SLA2 PSRC1 ADAMDEC1 NUSAP1 H2BC9 CORO1A ACAP1 FABP5 KLRF1 CD8B KLRD1 FXYD3 ANKRD34B CDCA3 ASGR1 LAMP3 NLRC3 ESCO2 CCL5 CXCL10 IGFN1 TNFRSF4 BUB1B RET TPX2 EOMES UPK2 IL18R1 CD3D ICOS CTLA4 MZB1 C7 PKIB UBD IRF4 RFWD3 OLR1 CISH MDK PVRIG DDIT4 ZAP70 IL10 IL1RN TIMD4 CD28 KNL1 GCSAML SLAMF6 PTGDR MYO1G THEMIS DOCK2 XCL1 NR1I2 TACC3 TSPAN32 OASL PLXNA4 BATF PIK3CG MYL6B CCL4 XAF1 NCAPH SASH3 C1R CD3G SEPTIN1 GFI1 UNC5CL SCIN NCAPG GEN1 LAT FGF7 ANKRD37 LTB CHAC1 AOAH IL2RG ALOX5 CD3E TIGIT CENPE CD8A H3C13 TBC1D10C GRHL3 CD5L CD163L1 SIDT1 CTSW ITGAL SLAMF1 TRAT1 FOXP3 CXCR3 NPY EGLN3 BTK PLA2G2D H4C13 AVPR1A TRIM22 LAG3 KLRK1 DDX60L PTPRCAP TAP1 GZMK NDC80 BCL11B GAL3ST1 H3C4 RASAL3 CHI3L1 SIT1 TFRC MIS18BP1 PDCD1 TOX NLRC5 SMC4 ISLR TYW5 PTPN7 MRGPRX2 PADI1 RAB38 PARP8 H2AC14 PON3 CXCL6 LY9 DPP4 GNLY CD209 STAT4 IL10RA PEG10 ACTR6 CD2 FGD2 B4GALNT4 CXCL14 FAM111B H1-5 H2BC12 CLEC4E SH2D1A MDFI SCART1 KCNE3 KIF2C A2ML1 ARHGAP9 SPAG5 SLC26A3 ATP6V1B1 CD27 ESPL1 ACOXL CYBB GNA14 MKI67 ACP5 BUB1 CYP7A1 KIFC1 KCP LYZ IRF7 SLC24A4 IKZF1 RUNX3 ARHGAP15 GIMAP8 PDE3B TBX21 CDK1 GIMAP7 TRIM71 KIF20B IKZF3 LGALS3BP SNAPC1 CD6 PLCB2
Column: EVJ-58-601-s011.xlsx-Cros_vs_Control-Symbol

Genes (28): EXO5 CTIF AMZ1 ZNF250 PHYKPL NXPE3 ERFE TIMM22 NODAL PIR CARNS1 CCDC183 ASB1 ZFP69 IPPK TMEM89 DECR2 SLC68A1 CIMIP2B CFAP100 SKI KCNQ1 HIVEP3 MARCO PDZD2 KIF1C RAD9A CCDC149
Column: EVJ-58-601-s011.xlsx-Cros_vs_Control-Symbol_1

Genes (1712): PTGDS FCRLB BRI3BP DNMT3L CLEC4F SAMSN1 ADAP1 CES3 VGLL1 HSPA4L TESPA1 MARCHF1 TIMD4 RIGI FASLG MYBL2 SIGLEC11 PLA2G4E KDM3A PGS1 ATP8B4 ARRB2 MAP3K1 JPT1 HLA-DOB MAST1 AGBL4 CARMIL2 DENND1C TGM3 HRH4 PSRC1 LYN KCNS1 DLG4 LINGO1 FCHO1 OGFR CASS4 ZNF789 ISG20 RASGRP1 DAGLB CDX2 GPLD1 ARHGAP4 FOXB1 HROB CD40 SLAMF7 SLC24A4 MMP7 PLEKHA2 SLAMF8 TNFRSF8 CD4 CD47 SEMA4A SRGN PPP1R16B CNTNAP1 ITGB2 PLD4 BLVRA ARMC12 RETN GK SPEF2 POLQ PPP1R14C P2RY2 PLSCR1 FAM110A MOB3A FAM53B ABCC3 TREM1 VAV1 CLEC9A SPIC H2AC16 TRAF3IP3 MGMT PADI4 AIM2 FCER1A ARHGAP30 MAP2K2 PRR11 UBR1 PTGDR OSBPL11 LGALS12 ACP5 IDO1 MSC KLRD1 PLEKHO2 SIGLEC1 RELB RASSF2 GCSAML PRR29 CCDC150 NWD2 HELLS GLIPR1 ELL3 TYROBP KCNA3 ZC3HAV1 CDC45 HLA-DQB2 FHL2 NCAPD2 USP15 LCN9 NUDT8 HERC6 PNPT1 H1-5 PRKCD SULT1C4 ADORA1 EFCAB3 DAPP1 MMS22L FAM167B DDIAS CERK CCNB2 ARAP1 ERO1A FTL IL6 SDR9C7 EMC9 GLT1D1 LYL1 TMEM25 GPR84 MYO1G KCNA5 P2RY13 SLC41A2 DDX60L RACGAP1 ELMO2 DACH1 ONECUT1 CASP3 LNP1 PUS10 SATB1 NKX2-8 E2F2 IFNGR2 MAPK8IP2 ZC3H12D KIF4A CSF2RB ZNRF1 SMPDL3B RGMA DOCK10 NCCRP1 FRMPD4 TNIK RUMY1 HSPA6 TRIM61 CISH CD48 BAZ1A ARHGAP22 IL20RA CHRNA2 TSC22D4 CD5 IL21R EPB41 MECR SLAIN1 POU2F2 IL17F IL18 GPR152 OSCAR PIK3CG CERS6 P2RY8 CLECL1 USF1 PEAK3 DENND4B BLNK CLNK CD3E ZNFX1 ATP2A3 S100P BST1 CHST11 TWF2 PDE3B TMEM154 LPCAT2 CCNB3 TIAM1 LAX1 KISS1R VMO1 NCF1 GPCPD1 SLC7A2 GYS1 STAT5A PLIN5 NXPE4 CPNE5 IFI27 CDO1 PACC1 BPIFC H2BC9 PTPRO MINPP1 EVI2A SCML4 IL22RA2 AFF2 FNBP1 CYSTM1 LONRF3 CD300LB UVRAG MSANTD1 NANOS3 HELB UMAD1 LCP2 IER3 CCNG2 FCER2 SLC16A6 PDE7A PUS7L TNFSF18 CD22 STX11 ALPK1 CD2 ADAR AMPD2 MXD1 GREM2 KLHL32 CD70 IRF1 SH2D2A PLAUR NUGGC PLK4 SAMD9 LYPD5 IGFN1 B4GALNT4 SH3BP2 CLCN7 IL1A FAM220A ZFP36L1 ERAP1 GPR31 HERC5 NCF4 HCK LAPTM5 WNT10B WDFY4 ESRRB VAMP1 KIF20A SLC2A6 ORAI3 ADAM23 APBB1IP CRTAC1 RTBDN PSMB10 RIPK3 B3GNT2 SNRPA PARP3 HAVCR2 CYLD SLC43A2 HECW1 MCM8 CDC25C NUAK2 H2BC7 ADAM19 APOBR RASSF5 CCR3 CD72 INPP5J IFNG ZPBP2 ITGAX CFAP161 GIMAP6 TENT5C APOBEC3H SYT2 SPRY3 GCLC CABP4 MAP3K8 PLA2G2D PTPN1 RABEP2 PCED1B VSTM1 LYST GEN1 KSR2 NCAPH KIF21B NANOG MX2 HS3ST1 TOR4A GPR183 TDP1 NBEAL2 CLIC2 TRIM15 CHAF1A JAK3 LDLRAD1 IKZF3 GZMM CHL1 PKIB TTF2 CDKN2A KCNE3 IL1B LYPD2 VSNL1 FTH1 LTB4R TNF PML ARL2 H2AC13 CCNB1IP1 GRHL3 ACOD1 PIDD1 CCDC69 AURKB HSD11B1 CCR2 NR1H3 TBC1D10C MAP6 CD6 LTA MMP9 IFI44 POU2AF1 TC2N HSH2D CDCA3 DNTT IKBKE CACNA1F GCLM NFKBIA TRAT1 ZMYND15 TRIM69 RBCK1 LCP1 TM4SF19 BATF CD5L SLA2 MACC1 GRINA TNIP3 ARHGAP9 IL33R IFIT2 IFITM5 ASCL4 RND1 CIITA IRX3 POLD1 TLR9 ASIP SLC25A35 GCNT3 TMEM106A ABCC8 PIM2 TYW5 PTPN18 PTHLH RHOG ATAD2B FXYD3 CNTRL GNA14 EPHX3 SULT1C2 IL17REL LIPK SLC25A19 SIPA1 IL18BP SOX30 CLEC4E NINJ1 SUN3 TTC9C GNG2 ZWINT GRK3 FGR PSME2 NUTM1 RFTN1 SPATC1 IRAK4 ATP6V1F VGF TDRD7 VIPR2 QRFPR CDHR5 CUBN RHBDF2 SLC23A1 H2BC26 SP110 FAM78A SLC47A1 DPYD SPI1 GDF9 DENND2D POT1 CASP4 WNK2 MEFV CCDC18 SAPCD2 CXCL10 TCF7 CIART MBOAT7 LRCH4 RAB39A ALOX5 PACSIN1 IL27 BST2 GPA33 PRAM1 CLEC1A SNX20 GPR15 MGAM PRKCB TMCC1 KCNJ2 C5orf58 ISLR PTPN2 SP140 NDC80 BCL2L14 GJB2 TRIM21 XPO6 BTK ACSL1 TMC8 BRCA2 CCR9 MMP1 IL37 TMEM40 ZNF831 TIGIT PHF7 GARIN1A DGKA ADAM22 KIF20B NFKBID HHEX SIRPA ITGB6 IL15 AHRR SLC22A11 C5AR1 WDR59 LST1 GPR35 ETNK2 WIPF1 SLC38A1 TEC C7 JAK2 TMIGD2 TPX2 IFIH1 MYBPH NPY CCL25 CCNE2 IRF2 RFC2 SLC15A3 GZMA MAP3K14 IHH TMC1 LCK ASGR2 DUSP9 TBXAS1 CD84 RILPL2 KLRB1 ZNF292 CD180 CD8B REL REN YBX2 UCP2 TRPM2 CDH17 FMO5 IFNAR2 FER1L6 LAT2 GRK6 GABRP CXCL13 H2AC11 PCLAF ORC1 CDC14A DUSP10 PARP14 STK17B SOD2 SLAMF6 ST8SIA5 CCNB1 CASP10 CD40LG TTC39C IL2RG ADRA2A CYP2R1 IL4I1 FEN1 CXCL11 TFEB CFP PECR CSK INSYN2B CD209 SLC6A14 HDAC9 ATP11B CCL20 EXOC3L4 BMF CD226 ZMIZ2 ARL11 PRR16 CHEK2 CCR4 GPR132 S100A9 MARCKSL1 BANK1 FAM111B IFI44L EMB RNF183 GPR137C OR10J1 KLHDC8A SMTNL1 IPCEF1 NLRC3 ADGRG5 CFI TACC3 PAQR8 MARCKS IFI35 PTPRC IKZF1 TSLIG3C ANO1 H4C13 ENPP6 AP1B1 WDR62 MPHOSPH9 XCR1 PRR13 FIGNL2 TAP1 RARA WFS1 BUB1 SLFN14 CTSS MAPKAPK3 KRT78 TEDC1 ROS1 KCP NUF2 UBD ACOXL DDX11 NFATC2IP DOCK2 ADCY1 PLXNC1 CLEC17A RXFP3 RALGPS2 ALOX15B C1R NAIP DBF4B RASGRP2 RGS10 MS4A12 HRH2 CENPL CD52 VWA7 SHCBP1 NEIL3 SLA UBA6 CYP27B1 ETS1 FERMT3 PPBP NABP1 GARIN1B SHISA5 KCNN4 TPST2 BAK1 GPSM3 ATAD5 ALDOC SDC1 CD1C STAP1 RGS22 TRIM40 GNAI2 NCKAP1L NRG1 SLC30A4 ASPHD2 UBE2C ZAP70 RAPGEF6 H3C4 SLC16A14 CD96 MSRB1 TFEC CDC6 CXCR3 PARVG E2F3 ARRDC3 OPCML JCHAIN RNF149 IDO2 ALOX5AP KCNQ5 CD28 C1QB CD74 TRAPPC14 PTPN22 ARID5A TROAP AKNA LSP1 DDC ARHGDIB PIK3CD RNF122 SEPTIN6 TASL IL1RN STEAP3 ORAI2 CNR2 FAM117B IFIT3 RDM1 JAKMIP1 TNFRSF1B WARS1 PAX5 CREB3L3 TOX ITGB7 TTC21A ZYG11A NLRP1 MYO1F HOMER2 UPK2 LAP3 IGSF6 ATP8A1 KIF22 PTPRH PLCG2 GNG7 ST3GAL6 NEK2 SMKR1 GAPT SLC39A14 CDCA8 TEX30 BIRC5 NFE2L3 ADORA2A SYNJ1 FMN1 COX7A1 IFIT5 PLA2G2F PMCH ETV7 SNX10 ERCC6L EGLN3 H2AC7 OSBPL1A CTSC SLC1A2 FCER1G OMG DOK3 CCNF KLK8 SLC5A5 H2BC3 DCSTAMP PPP1R18 ATP5IF1 TIFA GARIN5A GALNT6 SCIMP FNDC9 KIF18B PSTPIP1 CDS1 KIF11 JSRP1 MYBPC2 RAP2B RHBDL2 NTSR1 RFX5 LY6G6C ENTHD1 IL23A OLFM4 CEACAM19 VAV3 MPO ST6GALNAC6 VASN SUCNR1 DRAXIN SLC9A7 DEPDC1 PXK THEMIS CLEC5A GFY CD68 ICAM5 ARHGEF2 NLRC4 KCNH1 RNASEL FABP5 ALOX15 FOXP3 DAPK2 SORL1 PRRG4 DIP2B NCAPG KIAA0513 PNPLA1 MTCL3 NLRP12 ANGPT1 TCN1 CENPM PFN1 BRME1 ARHGEF39 CCL2 STAT2 PAM16 MS4A7 PTPN6 CEP55 PTGER2 MYL6B SLC9C1 NRROS XRRA1 PACRG STEAP4 ACP3 SLAMF9 DENND3 CD82 CBLC ZNF710 PMAIP1 MED11 TCIRG1 PTK2B CENPT BCL2L12 PARP15 TNFAIP3 TMPRSS6 ARHGAP26 ADGRA1 ZBP1 PDCD1LG2 GFI1 PIK3C2B MAD2L1BP BLK MR1 NARF KRT1 TBC1D9 H2BC11 CMTM3 IL7R SUSD4 C4orf54 TREML2 S1PR5 KNSTRN CD80 CD3G TSPEAR GTSE1 MAFB UBASH3A IL18R1 SERPING1 TLR2 DTX4 ADGRG3 ETHE1 BCL2A1 SCIN LBR KRT24 MXD3 FCAMR ADGRF1 CFB PYGM ARHGAP11A ERMP1 RPS6KA1 HLA-DMA SULT2B1 GPR65 DEPDC1B TIFAB RGS14 OXER1 TRAF3IP2 LTB GAS7 FANCI SUSD3 CLSPN ANKRD33 CCL22 GRAP2 FOLR2 SPTSSB SOCS3 RGS19 MZB1 SCART1 CXCL8 IFITM10 SELE IL1RAP ACAD11 RGL1 RET CENPN SLPI RRM2B LIPH MUC4 RGS13 TNFSF14 CYBB CST7 LINGO3 CSRNP3 B2M KNTC1 TNFRSF6B SP100 CLDN23 TMEM123 LY6E MIS18A POU2F3 FGF7 ARRDC4 DOK2 CXCL17 CEP83 UNC13D DBF4 EIF2AK2 CTSW SIT1 MCM10 TGM2 PRKD2 BATF3 SNAI1 CERS3 EZH2 H2AC4 HLA-DOA CD69 PCP4L1 ASGR1 ADM5 SLC16A3 ATP10D LGALS3BP XAF1 FLT3 KIF23 MOGAT2 TKTL1 DPF3 ST6GALNAC2 GNA15 TANK MYCBP2 SH3BGRL3 EREG ERAP2 ZCCHC2 RUNX1 MTFR2 CCR1 LMNB1 KLRK1 ZNF579 APOL6 CENPI ARL5C HMCN2 ITK GATA1 TNFSF15 IRF7 SIDT1 SGO1 NYAP2 KYNU IL2RA BCL11A BRCA1 SMCO4 P2RY10 SH2D1A MITD1 H4C7 P2RX7 ANKRD33B CD79B LAMB4 CSF1R HAUS5 AURKA DTX3L CNTNAP5 SELP IL15RA CA12 HDHD5 FAM184A RUNX2 GSDMD ICOS PSME1 PTPRCAP MTHFD2 WDR86 ITGAL FYB1 CD3D SSH2 LAT WT1 DLGAP5 ZNF217 SHFL IL22 IL12B MPV17L TRIM26 IL7 KIF2C AOAH MKI67 ABCA5 MOCOS TMEM26 SLC7A7 SLC6A19 ADGRE1 RAB37 HERC3 MOGAT1 INPP5D CALHM1 KCNK9 LY86 SLC15A4 TMEM255A TRIM71 GLI1 PARP12 TRANK1 SBNO2 EVI2B SIRPB2 SASH3 CASP9 CD14 CYBA FZD10 H2BC12 KLF1 CXCL6 ALDH1L1 SPOCK2 SKAP2 MIS18BP1 MCM3 SLC1A1 RNF213 IRF5 TLR8 CLIP4 EBI3 RHOV PRDM1 GPR18 RUNX3 KMO PBK CD274 PLEK SLC6A6 ZNRF2 SLC4A8 RD3 IL2RB S100A8 DPP3 SSTR3 CAPN3 TLR10 CTLA4 SLF1 DNAI1 AFG1L CEP128 DHRS1 LRG1 FLT3LG UNC119 DUSP2 TRIM22 ANKRD34B GMFG NFKBIE VGLL2 TTYH1 RIMS3 NLRC5 DNAJC13 TNFSF13B TGM7 FGF9 TNFRSF13B PYCR2 TNFAIP8 ERN2 ATOSA GLCCI1 CBL ASPM SULT6B1 RAP1GAP P2RY11 ADGRE3 SRGAP3 CCL3 LAIR1 NFAM1 RSAD2 MYB RTP4 TRIM34 LY96 CD37 PLK1 CAPG RHEX CLIC5 NCR3 LEPROTL1 ANKFY1 FBXO39 TNFRSF17 TAPBPL CYFIP2 DENND11 IL16 RNASE1 XKR8 ICAM1 HCN4 SLC26A3 CYTIP PAOX ADGRF3 S1PR4 NAALADL1 CSF3 HMGB2 IL27RA AGK TXNDC8 CDCA2 ACP2 RASAL3 RFXANK PLEKHA4 ACKR1 MS4A2 ACAP1 MKRN2OS ARHGAP45 RRM2 RAB8B MS4A1 STAT4 COX8A TTC12 PLEKHS1 GZMK RINL BRIP1 TAP2 CMTR1 CFAP206 PIK3R6 PVRIG GFI1B TRIM14 CCDC40 CD83 GPBP1 TICRR GGT5 TMEM54 PARP8 ZMAT5 CD79A CD44 RAC2 MARCHF3 RHNO1 ARHGAP15 TNFRSF18 TOP2A ATP6V1B1 PPEF1 B4GALNT3 MPP3 SGTB CD163 PGGHG RNF19B IRF4 CLEC12A TLR7 IL17RA TIPE2 CD7 SUSD2 CRYBB1 H3C13 ADGRE5 SLC11A1 C2 ANKK1 SLC25A29 ADGRF4 CKS2 HAL LPXN MLLT6 CXCR4 NFE2 TLL2 MYD88 CGAS NLRX1 STING1 KLHL6 KIF15 OAS2 TMEM91 ZC3H12A CDHR2 GFRA3 CRHBP CACNA1B FOXM1 TRDMT1 CD53 ST8SIA4 STK17A NMI CD244 NUB1 CABCOCO1 SELL ABCC4 DARS2 VSTM2L ST6GALNAC4 STK10 RASAL1 PRND SORCS1 DPP4 E2F7 PATL2 IL21 ZNF566 PRKCQ NUSAP1 C1S IL18RAP PIGR LY6L TBX21 HLX TAPBP SH2B2 C1QTNF12 OBI1 PROK2 CARD11 BATF2 MAD2L1 FCRLA ADGB TOR3A SAMD9L GIMAP8 MMP25 EGFL6 SAP25 CLEC2B MLKL CCM2 WEE2 RFWD3 CD247 PARPBP PTGIR C1QC TMEM235 MBOAT1 ANKRD37 SLC13A3 PGD RBBP6 CYSLTR1 HMOX1 RAB44 MUC21 IRF9 OAS1 FGD3 NOD2 SYK SPC25 OTOA CYRIB ZFR2 XCL1 PARP9 CDKN2D SLC44A4 CD27 OAS3 ZNF202 CENPF DNA2 PTPRE TONSL PAG1 CA9 MRGPRX2 CCL8 TRAF3 TNIP1 KCTD12 SLC4A11 CDC25B RHOH PFKFB3 GANC ALDH1A1 SLC12A6 SETDB2 IL36G TRIM8 VTCN1 TNFSF8 BIN2 S100A2 NOX1 TTK SPDEF MMP27 ECEL1 NRAP ISG15 KIF14 MYBPC3 MFSD2A AOC1 ICAM2 FBRS BHLHA15 PI3 CDCA5 GNG14 USP49 DOCK8 SMIM33 CFAP144 IRAK3 CASP7 CMPK2 HK3 SKAP1 RNASE6 CEP120 IVL MTFP1 CCL1 GPR33 PADI1 ANKDD1A OPTN UNC5CL HSF2BP DNAAF11 KEL IL24 DNAJB13 AICDA UHRF1 IL4R AVPR1A PSMB9 CCR7 STK4 B3GNT3 HTR7 H2AC21 NR1I2 NCR2 CCRL2 ZGRF1 UBE2T TNFRSF13C OASL TRAFD1 PSORS1C2 NSUN6 PXT1 AIRE ASAH1 ABTB3 FGD2 XKRX CIDEC TNFRSF1A TNFRSF4 NAAA TNFRSF9 P2RY6 VPREB3 PTPN7 APAF1 GPC2 GRB2 TTYH2 STAT6 PDCD1 KLRF1 SPINK5 RGS18 KIAA0408 TSPAN33 RDH12 CYB5R4 ACSL5 CD86 UCN2 NKG7 NCF2 AIF1 NFKB2 FTCDNL1 STYK1 CDT1 CENPE EFHD2 ASF1B HCST EXO1 BTLA LRRC18 PLXNA4 EFCAB13 CYTH4 TRAF1 MEAK7 TSPAN32 IFNL3 BUB1B CPVL RBM38 ABI3 KCNA7 AMN USP50 KLHL13 ATXN7L1 RIPOR2 CR2 CDK5R1 IL19 ESPL1 CCL4 RCSD1 FANCD2 ERP27 CGA TIMP3 RAVER2 TAGAP LTA4H SSC4D GNGT2 TMEM150B TCEANC2 SEPTIN1 GCSAM RGS1 LGSN KCNMB4 WAS SAMHD1 MATN1 ZHX2 MDK BCAT1 ABHD6 TRAIP DENND1B FLACC1 TTYH3 CASP8 MKNK1 HJURP ADCY7 BMP2K TMPRSS5 TTC22 MICAL1 SAXO6 MUC1 MAP3K7CL PTTG1 SLFN5 SHKBP1 MALT1 IRF8 A2ML1 AKAP5 CD207 FGF8 NLRP3 FBXO5 KRT20 CD300LF H2AC14 WNK4 OSBPL7 DRAM2 KIFC1 CRLF3 G0S2 PFKFB1 JAML FCRL4 PLAU GPI GALNT3 RASGRP4 CXCR2 CNP ZFP57 CDK1 SH3BP1 LYPD6B HRH1 CYRIA IL23R HDC LAMP3 TXNDC16 UCP3 CHI3L1 SHISA8 DGAT2 CORO1A RASA3 S100A7 TRIM25 DHX58 WNT8A DAPL1 UBASH3B ARHGEF1 HMMR SLC36A2 SLC11A2 MAGEE2 GYG1 EPSTI1 LIMD2 RUBCNL ARHGAP25 NEK6 IL2 GMIP EOMES RNPEP GPRC5D CA6 OGFRL1 ZSCAN10 MRC1 OLR1 CCR6 PRF1 NAGPA FMNL1 UBALD2 ABHD15 H2BC18 LYZ DMXL2 MILR1 GPR141 KNL1 IL10RA KLHL14 C3AR1 CEP43 PTGER4 PREX1 IL10 H2AX VIPR1 FCMR GAL3ST3 PSMB8 PADI2 STAG3 TMEM163 RGS9BP NCR1 STAT1 HELZ2 SPAG5 RELT BCL11B RMI2 EPOP LAG3 PILRA INPP5B FOXP4 IL11 AKIRIN2 TNFAIP2 IQGAP3 GPR55 RASA2 LY9 USP18 TRPS1 ADGRV1 CIT SLAMF1 CEBPB ESCO2 METTL4 PLCB2 MAD2L2 CAMK4 TLR5 KDM2B RAB3C UPP1 RNF175 SDAD1 SMAP2 IRAG2 NASP LRRC25 SLC9A3 CD19 HCAR1 GIMAP7 CD163L1 DCLRE1C CD8A ETV4 KCNAB2 UBA7 UBE2L6 SH2D1B TMEM156 CD300H GNLY KPNA7 CCL5
Column: EVJ-58-601-s011.xlsx-UknNP_vs_Control-Symbol

Genes (737): FBRSL1 AOC3 FAT4 PDK2 LRRN1 TMEM89 DMPK QRICH2 LARGE1 RYR2 GPR17 STOX2 HOXA13 CRPPA DNAL1 ZDHHC1 EMP2 SCGB1A1 EPHX1 OSGIN1 TSPAN2 MED12 RGCC HOXA11 CPLANE1 TRAK2 CDAN1 UTRN ARMCX2 FSHR SMPD4 ZBTB20 DDIT4L PTPRB LIMS2 CAMSAP1 SLCO3A1 ZNF484 STEAP1 AGAP1 THRA ILDR2 SNTB2 PCDH18 KIF5A PPP1R12B KDR COQ8A SNX32 ZFHX3 AMOTL1 IFT54 TEAD1 NDNF FIGN PRSS36 TCTN3 TMEM218 CDH26 BCL9L WFDC1 CDH24 DNM3 PELI2 FDX1 ZSCAN31 GOLIM4 DOCK1 SIK1 ADRB3 SBF2 ENOX1 KCTD3 SHC4 KCNMB1 CTDSP2 ZFP69 NHERF2 GFOD2 GULP1 ATP6V0A1 ATP1A2 KCNMA1 GOLGA3 SLC6A2 ADRA2C ADARB1 KCNT1 PRKD1 ZXDC SOX13 PDGFRB ERF COLGALT2 SORBS3 DLC1 QTGAL AKAP6 TNS2 MPPED2 DCLK3 ITIH4 ARHGEF17 ZNF496 ZBTB16 RPTOR PGM2L1 VSIG10 RBMS3 PTPRM TTC7B LAMA1 SEC31A NXPE3 MXRA7 TMEM94 RAPGEF4 SLC2A4 RAMP3 DYNC2I1 PCSK6 CPA4 CORO2B CYB5A ACSF2 SNX29 HLCS GRB10 RUSC2 SEMA3G ARL10 NCALD MYCT1 SLFNL1 WWC3 POSTN JCAD NME4 MPPED1 DHRS3 CDH5 SEL1L3 TNS1 SULT1B1 FAM107A RANBP17 TBX4 ARHGEF15 COX4I2 FGGY ANKH TPD52L2 MPDZ EVA1C ZNF385C CCDC85C AJAP1 ZC3HAV1L RTL1 GSTK1 DEFB1 ATP9A KIAA1328 PDE4DIP CARNS1 PABPC4L PDZD2 KCNQ1 HIGD1B VOPP1 PDE2A CAPN11 SYBU SLC25A23 CDC42BPB CACNA1C PTPRQ UNC13B FBXL16 STK35 INPP1 SASH1 KIAA1549 MSI2 LMOD1 TMEM150A NALCN KLC3 CTIF HMGN3 GET1 AOPEP ZSCAN26 QSOX2 KDELR3 JAG1 MAB21L1 WNT9A BMP4 KLHL38 CGNL1 TULP4 UBE4B TOM1 CRAT ABHD4 ADGRL4 ZNF23 DHRS7 YPEL1 CALHM6 SVIL PROS1 PREX2 WWC2 SNX30 EML1 SFXN2 GARRE1 PKD1 PPFIBP1 CHST3 SYT1 ZNRF3 GALNT18 TSPAN7 DAG1 DTX1 KANK1 KLF4 TEK NEDD4 FAM219B RBMS2 SERPINF1 IQCK CAV1 IFRD2 GAS1 GNA12 PGBD1 MID1 CPED1 ASTN2 MAPKAP1 VSIG2 SNTA1 GBA3 ZDHHC8 KIDINS220 LAMB2 MKRN2 JRK GOLGA1 CAV2 GNAI1 CDK8 RILPL1 NPNT RPH3AL UACA PLD1 PIR GAL3ST4 OPN3 LDB2 INTS3 MPRIP IFTAP FERMT2 ERG CDH13 APMAP PTPN11 CYP17A1 SHANK3 CCDC85A SCUBE1 ZNF783 TSPAN8 MACO1 SCAI RASIP1 DIPK1B STARD8 LZTR1 SCHIP1 CEP112 RARB TTLL5 USP22 DECR2 RALGPS1 STXBP1 TTL FBXW8 MAPK12 PLXNA1 ADAMTSL3 TRIB2 SUOX RAPGEF3 RAB40B TJAP1 MYL5 APLP2 MSTO1 SEMA6A NETO2 TMEM204 TOM1L2 AMIGO1 ZNF691 PHLPP1 HOXC4 FAM114A1 BTBD6 DYNC1I1 NTN4 KREMEN1 EID1 DCLK2 TIE1 TJP1 GNAS ACKR2 ANKRD23 EPN2 SCMH1 IL17RD TRIM2 PANX2 CRIP2 SHROOM2 LVRN NTNG1 RADIL PLXNA3 NFIA ZNF438 DTNB CTTN EFR3B CSPG4 EPB41L3 AGPAT4 DNAJB4 PER1 LACC1 NNMT NAPB ZNF532 PDGFD ESAM SLC38A11 MCAM ARHGAP1 DIP2C TENM4 MTUS1 SLC51B MYPN PPP1R17 GLI3 KANK3 MIER2 PTDSS1 EVC ATP1B2 SLC12A4 RGS11 CRY2 BRD3 RASD2 ITGA2B GJA5 CALCOCO1 EHBP1 ZCCHC24 HEG1 RAB3IP TGFB1I1 TSC2 FZD4 HDAC5 STARD9 ST6GALNAC1 GLOD4 LTBP4 NEXN LPP EMCN SLC7A1 EGFL7 CRMP1 ABHD12B ADGRF5 CYYR1 FGF13 EEF2KMT RASGRF2 LEAP2 FARP1 CHAD R3HCC1 SYNC CSRP2 JAZF1 PPP1R14A NOSTRIN ZC2HC1C WDR19 SMTN MTCL2 DOCK6 CD99L2 DNAJC14 LRRC4 CCNQ CCDC149 PECAM1 CYP2U1 TSPAN18 GRAMD2B SYT17 ZNF664 CLEC14A PPFIA1 CCSER2 PRMT2 ADCY9 PCDH17 HLF ACVR2B CDC42BPA PPM1L CCM2L FLT4 PLCB4 APBB1 SCUBE3 RERGL MAPRE3 ZFPM2 STAU1 DNAJA4 ITIH5 SMARCD3 CABLES2 MECOM LETMD1 GAS6 PHLDB1 ARMCX4 NR2F1 IGF2R BMPER CCDC68 ZNF503 FHL1 KATNAL1 ANGPTL8 TMEM200B CCT8L2 ANKS1A TMEFF2 TMEM245 GPR156 RFTN2 NR4A1 RAMP2 SPOCK1 PEAR1 POMT2 SLC25A15 UCK1 MTSS2 PPIC EZH1 DLL4 ABI2 JAG2 FAM124B HECA KCNAB1 AJUBA PDXK PDE5A GRIN2D NACA ZNF449 TSC22D3 PDE9A BRSK2 WTIP NPR1 SLC68A1 TACC2 NINL NBEA NEIL2 HOGA1 COLEC10 OSBPL5 ASRGL1 DPT LTBP1 COLEC11 RASSF9 GPC4 MAOA GPIHBP1 RDH5 CPEB3 TMTC4 PBLD MDC1 TIGD6 KALRN FKTN SYNM ENDOU LZTS1 PYGO1 MAP3K21 TLCD3A STARD5 NRGN CTDSPL GLG1 METTL17 PHKA1 OLFM1 ARHGEF10 TREH ECRG4 MAGI1 USP20 METTL24 DENND2A FOXF1 EIF4EBP2 TADA2B NPFFR2 DUSP3 ID4 AVEN CD109 SORBS1 KLHDC10 DUSP26 ITGA10 IGF1R CAVIN1 CBFA2T2 CRYAB BAMBI ITGA1 RDX AMZ1 SLC22A17 HIF3A PTH1R BICDL1 MBTPS1 SUGCT PARVA GLRB CEP164 MMRN2 SGCD CMC2 VILL ITGB5 MOB2 TMEM220 TTC3 TANGO2 SPARCL1 LYSMD4 SHE CCND1 NTRK3 FAM149A CTBP2 HGSNAT GLP2R GIT1 CABLES1 PROCA1 PTCH1 CMTM4 TRIM63 OLFM2 CEP131 TAL1 AMELX FBXO42 PLCL1 BORCS7 C1QTNF7 PARD3B GUCY1B1 PON2 HEYL HIP1 ZHX3 WNT2B KIAA1671 TSHZ1 FAXC FAM162B HSPA12A RSPH9 SEMA4G TBX5 HECW2 WDSUB1 FLNA HEATR4 ARVCF AFAP1L1 ATP10A TRIM44 PKD2 EP400 VWF FGD5 SPTBN1 DOCK9 ADCY6 PRKCA LAPTM4B TTC34 ADPRH NOVA2 CABIN1 SLC38A12 DSTN ARHGEF37 MID2 YPEL4 MORC4 KIF1C RPUSD1 RBPMS SPECC1L LEPR SYT7 ANKRD50 PODN TNRC6C USHBP1 PTPN14 PPP1R13B TMX4 TPM2 NPR2 SH3RF1 ADCY5 RHOBTB2 UNC119B TMTC1 DISP1 MAP3K6 BICD2 FKBP9 TACC1 ARHGAP10 HABP4 AKT3 BBS9 CDC26 ELN DLK2 PCDH19 CSPP1 NOTCH4 TMOD2 FXN RBPMS2 CIPC PALD1 INKA2 SPIRE1 BICD1 USP54 EHD2 SEMA6C NLGN3 SH3BGR TBL1X P2RX6 ARSD LCAT CYB5R2 SMAD6 RTP3 CASKIN2 PDGFRL ARHGAP31 ASB1 PRXL2C FBXO21 C17orf113 KAT6B GNG11 FYCO1 MTURN TCEAL1 GIPR KCNQ4 NFIB PPP1R26 CIMIP2B ALS2 LRP5 MGLL KIF13A CALHM5 RPGR KLHL4 MYO1H KLF11 SLC4A4 PDK4 TMEM260 RANBP10 MEOX2 IFT20 ATF7 PTPN21 HOXC6 NPY1R MIB1 MYH11 PPARA
Column: EVJ-58-601-s011.xlsx-UknNP_vs_Control-Symbol_1

Genes (112): GAS6 AMELX LSAMP FREM1 ATRNL1 S100G RTL1 FKBP9 COLEC11 STXBP1 ADGRF5 IFTAP NBEA PECAM1 ADGRL4 TBC1D30 COL11A1 CDH24 ARMCX1 SRPX CALCRL ACTR6 PTPRM RAPGEF4 TMTC1 HEY1 ARMCX6 KITLG GDE1 GALNT18 MECOM FGF13 GLCE AGL TSHZ2 COLEC10 UACA ASTN2 ADAMTS15 SEMA5A DDIT4 FAXC MEOX2 MYCT1 TSPAN7 CPE GLRB HEYL FRRS1L MIB1 AOC3 TMEM100 LDB2 SMAD6 PRTG LRP6 LTBP4 ARHGAP6 KDR HPGDS BBS5 PPIC JAG1 CAB39L KATNAL1 GJA5 CYP17A1 SULT1B1 RAMP2 TMEM67 NOSTRIN ADAMTSL3 GUCY1A1 SFRP1 ARHGEF7 ARMCX2 ARMCX4 LTBP1 DLC1 B3GALNT2 PDE5A PON2 HIGD1B MSH6 PRKG1 VAT1 AKAP11 DCLK2 MEST DKK2 ELN MTPAP PTGS1 MPDZ MORC4 SFRP4 KIF13A TTC3 ARMCX3 CLEC14A SHE TASP1 SOX6 PDE1A DIP2C RARB GPC3 PABPC4L IGF2R TSPAN18 MEGF6 MPPED2
Column: EVJ-58-601-s011.xlsx-Cros_vs_Amy-Symbol

Genes (87): LINGO3 ZC3H7B RIPOR2 SSH2 BATF2 REM2 PEAK3 NUB1 TRAFD1 S1PR5 PADI4 USP15 IDO2 LY6L RUBCNL ABHD15 TAGAP TRIM46 TRIM26 NFE2 PLSCR1 TRIM69 TDRD7 CCRL2 DAGLB IL18RAP DUSP2 GLT1D1 LYN TREML2 ISG20 P2RY13 VGF TNF ISG15 RELT SBNO2 GLCCI1 IFNL3 MRGPRX2 PNPT1 SAMSN1 CCDC40 RHOH IL1B PLEK SLC22A13 RIGI CXCL11 ZNF597 CCL4 DOCK8 SELL IL11 KNCN SH3BP2 PFKFB1 HELB NFKBID TLR9 TRPM2 SNX10 SLC2A6 ELMOD1 IRF1 TG PYGM SLC22A14 IFIT2 SHISA8 ZNFX1 ACOD1 NLRC4 RBBP6 CDK5R1 POU2F2 CXCL10 ACSL1 CD53 CXCR2 NTSR1 CASP3 AQP9 HK3 DGAT2 KCNH1 CSF3
Column: EVJ-58-601-s011.xlsx-Cros_vs_Amy-Symbol_1

Genes (16): SLC40A1 FKBP9 NT5E NPDC1 SRR PON2 APOC3 IGF2R ALDH1A1 GAS6 BACE2 PEX7 SULT1B1 LTBP4 S100G VAT1
Column: EVJ-58-601-s011.xlsx-UnknNP_vs_Amy-Symbol

Genes (268): IKZF3 IKZF1 PPT2 MKI67 THEMIS FOXP3 PDCD1LG2 GZMK FCHO1 CD96 CD3E GIMAP7 ADGRE1 MZB1 SIT1 UBD ASGR1 H2BC18 FZD10 LAT TGM3 KNL1 GGT5 PARP8 H2BC9 SLC26A3 GEN1 IL10 CCL4 BTK KNTC1 CD69 H2AC13 AOAH H2BC12 CXCR3 RAB44 MYL6B ITGAL SCART1 CYP27B1 HMGB2 TNFRSF4 PLCB2 SPAG5 NKG7 CXCL13 CLEC4E TSPAN32 PDE3B SLC24A4 MDK GRAP2 FGF7 IRF7 XAF1 AFF2 LAG3 CD5 CD4 TOX SLAMF1 RFWD3 FABP5 CXCL10 TIMD4 PADI1 BCL11B STING1 NCAPH ESPL1 KIF20B KLRF1 LCK PKIB TRIM71 STAT4 GZMA UNC5CL TRIM22 KLRD1 GRHL3 A2ML1 SKAP1 CD74 BATF TACC3 LAMP3 GFI1 IL2RG ANKRD34B BUB1 CORO1A RHEX KCP PSMB8 TCN1 CHI3L1 CD28 CD27 GJB2 KLRK1 H1-5 PTPRC IRF8 LY9 NPY LAIR1 H3C13 TRIM15 SLAMF6 RUNX3 TBC1D10C RIGI ACP5 CD6 CD40LG SIDT1 ALOX15 RETN LTB CDC25B H2BC11 TTF2 ITK CD209 CA9 KIF20A NLRP1 EOMES TNFSF13B CD2 RINL CD8A MAD2L1 CD80 ICOS PADI2 NDC80 FASLG H2BC26 ATP2A3 ESCO2 IL33R H3C4 AURKA PRKCQ DOCK2 B4GALNT4 ARHGAP15 IL10RA RAC2 OASL PDCD1 ARHGAP9 CDK1 MS4A7 CTLA4 H2AC14 SCIN PSMB9 RAB37 MIS18BP1 AHRR CCL5 LINGO1 CXCL6 DDX60L B4GALNT3 DLGAP5 GPR65 MYO1G DPP4 FAM111B C1R KIFC1 LYZ PIK3CG H4C13 CTSW BUB1B GPR132 FYB1 IL1RN CCR4 EGLN3 APOBR CCDC18 SH2D1A SLAMF8 ALOX5 IL7 PSRC1 CST7 ARL5C FGD2 IL18R1 GCSAML CENPE IRF4 CD247 TPX2 CD226 NR1I2 PRKCB CD3D CD8B ZAP70 PVRIG ZBP1 PTPRCAP ARHGAP45 SLFN5 RASAL3 BHLHA15 TBX21 TAP1 KIF2C MRGPRX2 GNLY NXPE4 NCAPG RHOH CDCA3 POU2AF1 TRAT1 ISLR CD163L1 ACAP1 LGALS3BP ETV7 TNFRSF18 OLR1 SLAMF7 APOL6 CYBB CD3G TIGIT KCNE3 CYFIP2 SLC23A1 SLA2 LCP2 CD5L MTFP1 ATP6V1B1 PTPN7 SASH3 SLPI CYTIP XCL1 FXYD3 ACOXL CD83 PRF1 IL2RB WDR86 NLRC5 PLA2G2D NLRC3 SEPTIN1 NCR3 NUSAP1 CISH UPK2 GIMAP8 PTGDR P2RY8
Column: EVJ-58-601-s011.xlsx-Shared_NP_vs_Control-Symbol

Genes (15): CCDC149 ASB1 KIF1C DECR2 CARNS1 CIMIP2B PDZD2 CTIF ZFP69 PIR TMEM89 SLC68A1 NXPE3 AMZ1 KCNQ1
Column: EVJ-58-601-s011.xlsx-Shared_NP_vs_Control-Symbol_1

Genes (1179): FKBP8 FCHO1 TTC39C ATAD5 SCIMP ICOS NCKAP1L FDXACB1 LAPTM5 RAB37 CSK CD3E SASH3 TESPA1 PDXP REXO4 CNTRL CDC16 HAVCR2 MCM3 CYB5D2 SP110 FIGNL1 WIPF1 HVCN1 CST7 TMEM150B USP50 PHF19 FES NCAPH UBD MAPKAPK3 SLC15A3 CLDN23 TMEM106A CKAP2 STRADA PRF1 IKBKE ZNF831 GHDC ISG15 SUGP2 LRP8 REXO5 UNC13D CCDC12 DGKD PYGM MRE11 ARHGAP45 CD72 AKNA GAPDHS POLE P2RX1 BLNK TMEM123 PIK3CD DAPP1 THEMIS PYM1 IRF4 RFC2 KIF14 RASSF5 BUB1B TMIGD3 FAM78A NFE2L3 CHAF1A NLRP1 ETS1 MTBP JPT1 MANBA SUSD4 PRKCD CCL25 IMPG2 MDFI CD274 HLA-DOB SLC5A10 LCK H2AZ1 PSMB10 ASAH1 CD22 IBTK HSH2D LAT GRK2 CASP4 KIF4A CDC25B MS4A1 MS4A7 TERB2 TRAIP IFI35 VCPKMT USP15 UBA7 PKMYT1 HAAO FCER2 CIP2A TRAT1 CNOT6L MXD3 CRYM ST8SIA4 DENND3 NUB1 LRRK1 SLA2 XKRX GAB3 FAM53B ALDH5A1 ESPL1 SLC41A2 SIGLEC1 GYS1 TLR3 VWA7 KIF2C SATB1 PSMB9 POLH GPI NFATC2IP TSPEAR TROAP ZAP70 CENPI TDP1 MITD1 FLT3LG RSAD2 CDK1 SMIM33 TMC8 SDAD1 DIP2B SUV39H1 CYBA KIF18A KIF20B NAPSA ETV7 ARL2 IL27 ZRANB3 TREML2 NCAPD3 PPP1R18 GZMK SLFN5 PCK2 RRP8 CD5 MTFP1 CD3G DCSTAMP RFX5 WDR62 LPXN SLF1 SAMD9 CTSO ZNF182 MED24 MKI67 FOXM1 ESRRB ZRSR2 TRIM15 PHKA2 MLKL HASPIN NCR2 OGFR NBEAL2 DNPEP DIAPH3 TEDC1 JAK3 CD80 SP100 COL10A1 UNG DBF4 ITK DDX39A RIPK3 LAMP3 NXPE4 SLC26A3 DOK2 SPAG5 MOV10L1 POLD1 E2F2 IFI44 CCDC88C PARPBP CDC20 PIDD1 TIMELESS IL12RB1 DHFR AHRR LGALS3BP DGKA PSRC1 TCOF1 PASK NCAPD2 PARP9 PRRG4 INPP5D SLC25A19 MEF2C MTMR8 RGL1 ARHGAP33 PHC3 CD40LG XCL1 KDM2B HELLS ARRB2 ANKRD10 ARHGAP15 CCR4 CYRIB TDRD7 FCGRT ARHGEF39 ACOXL LYST CD69 DEPDC1 SFMBT2 LAX1 CD83 ATXN7L1 CEP128 CENPM CMTR1 RRP1B RINL KNTC1 SDCCAG8 DMXL2 STIM2 GMIP ARHGEF6 CDC45 KCNK6 NARF IRF5 RALGPS2 DRAXIN GPR15 ARHGAP17 NMI INSYN2B IQGAP3 SYK USF1 TNFRSF13C CABCOCO1 PYCR2 LTA FYB1 P2RY6 TKFC GPR82 ASF1B NFATC2 SPC24 HERC6 TLR10 INPP5B GPLD1 ERMP1 CLEC14A RIN3 PARVG NUF2 SEPTIN6 SHMT2 CDCA2 SGTB HMMR MYBL2 MCM4 PTPRC GPR35 MAD2L2 CBL ADA HAUS5 BTLA LTA4H HELB CCL22 STRBP SP140 P2RY8 BLK ZNF414 ILRUN OAS2 SHFL BUB1 ZDHHC14 TRRAP H1-1 UBE2T ZGRF1 AGRN VAV3 PVRIG GPR183 BIN2 MUTYH ACP3 CNP CD226 ZCCHC7 CORO1A GPC2 SLAIN1 WDR25 ZHX2 UBASH3A RGS14 CXCR6 DCK CXCL10 SH3BGRL3 GPRC5D OGFRL1 LIPH ANKK1 SYNJ2 SLC12A6 KIF23 GIMAP7 SCML4 TAP2 CAMK4 FANCB TAPBPL TIPE2 RBM43 TRIM68 ZWILCH GPCPD1 CTC1 FBXO5 UPP1 NAAA USP49 TECPR1 GTSE1 ACP5 POLA2 EIF2AK2 S1PR4 FNBP1 TRANK1 RNF150 CXCR5 RGS19 CD5L ARHGEF1 GAPT CDT1 ARSI APAF1 TDO2 SNX20 SEPTIN1 TACC3 ECT2 PARP3 DENND2D EVL PHF7 ZNF202 GNAI2 BCL2L14 CERK TMEM26 RAPGEF6 CD247 SLC29A3 ARID1A GUCY2C EXO1 EME1 DLG4 PLD4 TCF7 KSR2 NKG7 TRAF3IP3 TRPM1 OXNAD1 SENP7 ZCCHC2 MPHOSPH9 FOXP3 IL24 C2CD5 CELSR2 CDC14A PCED1B CDCA5 CD2 LCP1 POLQ IL2RA WAS DMTF1 NFATC1 STAT4 B3GNT3 TASL PMCH TWF2 TXNRD2 RAP1GDS1 APOBEC3H TRAF3 HLA-DOA CLSPN AIM2 IL10RA AURKA NEK6 PRR14L PAN2 IRF9 CIITA CSF1R SLC46A2 AIRE SPATA24 DTX3L FRMPD4 KCNN3 EEF1AKMT3 PIK3CG ZNRF2 DNMT1 OIP5 TREX1 ZBTB12 RFWD3 TOR4A PTPRCAP MALT1 IL18 ZC3H12D FOXE1 SH2D1A SCART1 CCDC69 GGT5 ELL3 FOXRED2 GAL3ST3 CTSZ RIGI MYD88 RGS10 RHNO1 ALDOC XRRA1 RABEP2 CD70 LAIR1 MPP3 DARS2 FBXO39 AMER1 PRKCB MAP3K14 PDCD1 DNHD1 CXCR3 CORO2A IFIH1 CCAR2 PPP1R16B B2M CEP55 BACH2 PDE7A KLHL6 CD209 HELZ2 BMF CCNB2 LGALS12 MAD2L1 GPR132 MMS22L NCAPG2 PRKCE LRCH4 YBX2 ZNF710 TRERF1 CD48 CEP72 THEMIS2 PARP12 MKRN2OS DDB2 PTPN6 ITGB7 CD74 IRF7 NEK2 PXK CASP7 SMC2 AP1G2 TCEANC2 CTSS RTP4 TNFSF8 ANGPTL1 RNASEL LIPE MATCAP1 CD8B BATF2 BTK LRRC27 MELK TRDMT1 GPR18 PUS10 PRKCQ CENPE WDR86 TICRR TOR3A CYBC1 NUGGC KLRD1 ABCD1 KLHL18 TNFAIP8 OAS3 ARHGAP11A MED11 GABBR2 TLR7 VPREB3 BRIP1 MGMT HLA-DMA SPC25 TSPAN33 FNDC9 TNFRSF4 KPNA2 GNG2 SYTL1 TAP1 PAM16 BATF TBX21 MTMR12 RUNX3 TNFSF13B CYP2R1 GZMA BAK1 HLA-DQB2 CD3D SMC4 HSF2BP INCENP MYO19 CD27 RCC1 KCNA3 DOCK8 DENND5B RAB44 RASA3 CYFIP2 RFC3 TRIM25 VTCN1 PHYHD1 TTK ARHGAP4 OTOA PTPN22 SLC25A47 DEF6 FGD2 GRB2 RRM2 RBCK1 FAM111A TNFRSF18 CHEK2 PBK IL27RA BMP2K CENPT DNAJC13 CCNB3 ST3GAL6 TNFSF14 CDC6 INPP5J ANKRD44 ABI3 CNR2 TRAFD1 SFXN4 CCR1 GSDMD TMEM156 TERF1 CD6 ORC1 DEPDC1B CARD11 IL15RA GIMAP6 CABP7 P2RY10 TRPV2 CD79B TXNDC16 SH2D2A PLCG2 FAM111B TRIM14 PRR11 MARF1 TOPBP1 TCF3 LIMK1 ARHGAP9 FMN1 CYSLTR1 PLK4 FASLG PUS7L LIMD2 MAST1 CENPL TRIM34 MASTL C1QC POU2F2 CDC25C AFG1L TMC6 BANK1 CD7 TK1 GMCL1 CCL8 UVRAG C3AR1 DHX58 PSMB8 PSME2 TUBA8 JAML SIDT1 EXOC3L4 MYCBP2 TIPIN CCDC82 SAMD9L GLI1 ZPBP2 PAOX TUBGCP5 AGAP2 DNA2 CASP8 UMAD1 SLC25A35 CDHR2 E2F7 HS3ST3B1 SH3TC1 IKZF1 CLECL1 DOCK2 B4GALNT4 RTKN2 KLHL14 EPSTI1 FABP5 TBXAS1 ERAP2 AZIN2 NINJ1 B3GNT2 TBC1D10C RAB39A TNFRSF8 AGK TTYH2 BCL11B FLI1 TFDP1 TRIM7 WDR76 KLHL13 MIS18A GGA3 HDHD5 MCM6 KIF11 STYXL1 IL16 CEP152 STAP1 PRKACB PHF12 CD180 RAD54L MRPL54 MIS18BP1 FCMR IFI27 CCDC157 HDAC9 ERCC6L TCIRG1 CHRNB4 WNT10B CENPK GCSAM KIF24 GRK6 GFY RHBDF2 DBNL CEP43 CHST4 SH2D1B APRT DSCC1 ITPR3 TMEM60 RASGRP1 CCNF TTC9C IQCE MOCOS H2AX AURKB TMEM91 CYBB MAGEE2 APOL6 ATP2A3 NFKBIL1 SIPA1 ZMIZ2 TGM3 TSPAN32 PNPT1 CDCA8 CD101 DDX60L TOX3 TOMM34 ABHD15 ARHGDIB STK4 MAD2L1BP FANCD2 SLC24A4 CCNB1 ADGRG5 GPR141 AKAP5 CCNE2 BCL11A CXCR4 ITSN2 RFTN1 OASL CD207 UNC119 ITGAL RHBDL2 RNF44 SLFN14 TYMS CLYBL UBE2L6 NLRC5 SHISA8 RUNX2 INTS2 HJURP EZH2 TONSL STING1 ETNK2 RNASEH2A IKZF3 PECR MICAL1 CHTF18 SUPT3H GDA RFXANK WDFY4 RORC RGS9BP PLK1 POT1 ARHGAP22 C1R CIT CCDC18 STK17B CMPK2 SNCG DEPDC5 ZBTB37 IL21R ABCC3 CENPS NLRC4 BCAS4 TRIP13 CD79A PAG1 KLF1 ATP10D CLCN6 DRAM2 ANKFY1 CELF2 LAG3 SPMIP1 CTLA4 SLAMF6 MEAK7 MFNG NEMP2 SNRPA BARD1 KIF15 CENPF CENPN RASAL3 NLRC3 THUMPD2 GLIPR1 OGT FANCI RAC2 TYK2 NR1I2 SHKBP1 NUP37 TEC H3C13 DDX11 TRIM13 CCR2 MRC1 LY86 LY6E SHISA5 CTSW KNSTRN MYO1G CD4 XAF1 TIGD4 CR2 GAMT STK26 MROH8 IFIT5 TRIM26 DCLRE1C MX2 PKIB POC1A SLC25A29 SGO1 EOMES DPP4 GFI1 DLGAP5 CAPZA1 GRINA OSBPL7 PLEKHA2 SCIN ASGR1 NABP1 TOP2A VAMP1 ATAD2B GMFG ARL5C MCM8 CCR7 CRLF3 H3C4 TTC12 MAD1L1 ARHGAP25 STYK1 C1QB SLFN11 CFP MARCHF1 PRC1 EPS8 DENND1B SH3BP1 KLRK1 SPOCK2 USP25 ZFP62 DENND1C ADAR USP18 RASGRP2 LBR TAPBP BIRC5 GIMAP8 CCM2 SETX RMI2 GANC RBM38 ZFR2 RPUSD2 MAFB SETDB2 ZNF341 NAALADL1 TLR9 RCSD1 STK10 PIK3C2B OAS1 NAGPA SLC11A2 ESYT1 ATXN7L2 HPS3 TIMD4 SH2B2 PTGER2 AURKC NSD2 CLIP4 PARP14 GPR137C SLAMF7 PTPN7 CD37 E2F3 TNFRSF9 TEX30 KIF20A ACAP1 TIGAR PIERCE1 TRIM21 CD160 AP1B1 BCL2A1 ZBP1 PFKFB1 SUSD3 MCM2 KIF22 DDIAS TIFA TTC21A HAUS8 LSP1 PSAT1 CLEC12A CBFA2T3 MLLT6 MTFR2 EIPR1 SLC7A7 LIME1 CD96 PDCD1LG2 CLEC4F STAT1 IL2RB LPGAT1 AIF1 ELMO2 ARHGEF19 ACP2 PLEKHA4 TOX ALPK1 PACSIN1 CARMIL2 SIT1 SAP25 TMEM40 NRROS ESCO2 KCNAB2 HMGB2 PLCB2 FEN1 RUMY1 KCNS1 PSME1 ZNRF1 NCAPG CLIC2 ZWINT CD84 ZC3HAV1 IFI6 OMG PLA2G2D CCR6 MSH3 RAB3A TRIM71 NDC80 C2 P2RX7 HERC5 RACGAP1 ADCY7 CEP78 PATL2 LAT2 TTF2 PARP8 BRCA1 PTGDR MAP3K1 KIF21B CD40 TET1 STARD6 PLXNA4 KIF18B IFI44L CD19 FTCDNL1 LTB POLM GPR55 TPX2 BRCA2 BORA ATAD2 SMTNL1 LINGO3 PAX5 SLC38A1 TMEM25 CALHM1 CLEC17A IFIT3 TIGIT UHRF1 RNF213 LYL1 BST2 DPP3 SAMHD1 DENND4A ATP8A1 DOCK10 PACC1 WARS1 GNGT2 ATG4C TRMT2B IL15 ZNF772 NKX2-8 NCR3 ZNFX1 MCM10 SLC45A2 GEN1 ANKLE1 LRRC18 LY9 IL4I1 PML IL2RG ASPM GPR65 FUT4 NUSAP1 KIFC1 ASCL4 SLC9A7 SPEF2 PARP15 ST6GALNAC6 DTL CCR3 PRKD2 NUP210 SHCBP1 ZNF318 CDCA3 TRAPPC14 MYL6B RILPL2 SSTR3 DENND4B PGS1 RECQL5 CGAS FANCG LIPK PLA2G6 SMAP2 STAT2 SULT6B1 FUT1 LCP2 MTG2 TRIM22 IFIT2 ZNF789 KPNA7 EBI3 IL12RB2 SIX1 FERMT3 SKAP1 STAG3 SLAMF8 PCLAF PTTG1 FGD3 TFEB UNC5CL IRF8 IFNAR2 ZSCAN10 DPEP1 KNL1 CEP89 MPV17
Column: EVJ-58-601-s001.xlsx-HOST-Unnamed_2

Genes (51): SPAG16 CFAP97D1 KLRB1 LRRC69 ERP27 MYBPC3 ZNF615 CAMK2A FCRL4 ARL13A KLRF1 AGBL4 RGS13 PKD2L1 IFITM10 CD1C KCNQ5 ZFP57 REN FMO5 SERPINI1 PTPRZ1 CPNE5 KLHDC8A ANXA10 CALB1 SLC24A1 QRFPR LIPN AICDA ADAM20 RAVER2 CFAP206 PIGR DPF3 POLN DNMT3B DNAJB13 CCDC150 HTRA4 CRIP3 METTL4 CXXC4 ARRDC5 ZNF573 PPEF1 DAZL FCRLA WNK2 DNAAF11 DNAH12
Column: EVJ-58-601-s001.xlsx-HOST-Unnamed_15

Paper: PMC12892373
